Paper: PMC11346584
Gene lists read by software from the paper's tables and supplementary files (Rummagene). Names were converted to human gene symbols, whatever the organism studied; row order is not kept.

Column: v1.xml-Table_2-Gene_symbol
Genes (17): CXCL2, IGF1, BCL2, PPIA, COL1A1, FN1, BAX, FGF2, CXCL1, TP53, CCNB1, CCNA2, POSTN, MMP3, COL3A1, CCND1, DCN
